Paper: PMC7519728
Gene lists read by software from the paper's tables and supplementary files (Rummagene). Names were converted to human gene symbols, whatever the organism studied; row order is not kept.

Column: fcaa119.nxml--Gene; fcaa119.nxml--Ensembl_gene_ID
Caption: for the druggable genome. We found 35 druggable loci mapping to 15 unique genes (**Table 2**)  Druggable genetic targets associated with multiple sclerosis prioritized by multi-omic SMRCD40MERTKPARP1NR1H3ACP2FCRL3MMEL1CD3DERBB2VEGFBTYMPAMICA1IL7CATSPER1PPIL2
Genes (15): NR1H3, IL7, CD40, CD3D, MMEL1, VEGFB, FCRL3, ERBB2, PPIL2, CATSPER1, MERTK, TYMP, PARP1, ACP2, JAML
